Paper: PMC11578154
Source: Rummagene, which extracts columns of genes from supplementary tables. Genes are given as human symbols even where the study used another organism, and not in the table's order.

Column: iovs-65-13-40_s002.pdf-0-Gene
Genes (6): CYP1B1 TBP DHFR ACTB TYMS JUN
